Paper: PMC5628267
Source: Rummagene, which extracts columns of genes from supplementary tables. Genes are given as human symbols even where the study used another organism, and not in the table's order.

Column: cti201738a.nxml--Genetic_variant
Genes (7): CD40LG, CTLA4, GATA2, IKBKG, NFKB1, NFKB2, STXBP2
